Paper: PMC12794147
Source: Rummagene, which extracts columns of genes from supplementary tables. Genes are given as human symbols even where the study used another organism, and not in the table's order.

Column: MEC-35-e70233-s002.docx-7-Gene_name
Genes (5): ZNF711, LTBR, STARD7, ARHGAP25, F2
